Paper: PMC6185938 (part 4 of 4)
Source: Rummagene, which extracts columns of genes from supplementary tables. Genes are given as human symbols even where the study used another organism, and not in the table's order.

Column: 41467_2018_6448_MOESM6_ESM.xlsx-retinal_organoids-Unnamed_1
Caption: retained introns, alternative 5′ and 3′ splice sites, and mutually exclusive exons; Supplementary Data **4**  Supplementary Data 4
Genes (1746): ABCA1 ABCA5 ABCB6 ABCB7 ABCC10 ABCC6 ABCD4 ABCG1 ABHD11 ABHD14A-ACY1 ABHD3 ABI1 ABI3BP ABLIM3 ACAA1 ACAD11 ACAD9 ACADM ACADVL ACBD5 ACP1 ACSF3 ACTL6B ACTN4 ACTR1B ACY1 ADAM15 ADAM23 ADAM33 ADAMTS10 ADAMTS13 ADAMTS19 ADCK1 ADCY3 ADCY6 ADD1 ADGRB2 ADGRG2 ADGRL1 ADGRL2 AFG2B AFMID AGA AGAP2 AGBL2 AGRN AGTRAP AHNAK AIFM1 AIPL1 AIRIM AKAP6 AKAP8L ALDH16A1 ALDH18A1 ALDH3A2 ALDH5A1 ALDH7A1 ALG8 ALG9 ALKBH3 ALKBH6 ALPL ALS2CL AMDHD2 AMOTL1 AMPH AMT ANK1 ANK3 ANKAR ANKDD1A ANKMY1 ANKRD10 ANKRD13B ANKRD42 ANKRD6 ANKZF1 ANTKMT ANXA2 AOPEP AP1G2 AP1S2 AP3D1 AP4M1 AP5S1 APBB2 APBB3 APC2 APEX1 APIP APLP1 APP ARAP1 ARAP3 ARFGAP1 ARFGAP2 ARFIP1 ARGLU1 ARHGAP10 ARHGAP19 ARHGAP23 ARHGAP27 ARHGAP32 ARHGAP39 ARHGAP4 ARHGAP44 ARHGAP6 ARHGEF1 ARHGEF10 ARHGEF18 ARHGEF2 ARHGEF3 ARHGEF4 ARHGEF9 ARID4A ARID4B ARL13B ARL16 ARL6 ARMC6 ARRB2 ARRDC1 ARSK ART5 ASAH2B ASB1 ASB8 ASCC1 ASCC2 ASGR1 ASIC2 ASPG ASTE1 ATAD3B ATF5 ATF7 ATG16L2 ATG2A ATG4A ATG9A ATP11B ATP2A1 ATP2A2 ATP2B4 ATP5F1A ATP5MK ATP8A1 ATPAF2 ATXN1 ATXN2 ATXN2L ATXN7 ATXN7L2 AURKA AVL9 AZIN2 BAHCC1 BAIAP2 BAIAP2L2 BANF1 BAZ2A BBOF1 BCKDK BCL11A BCL2L11 BCL2L12 BCO2 BCS1L BDH2 BECN1 BEX3 BICD1 BICDL1 BID BIN1 BKGD BMP4 BNIP2 BOC BPTF BRCA1 BRD2 BRD8 BRME1 BROX BRPF1 BSG BTBD19 BTN2A1 BTN3A1 BTRC BYSL C1D C1orf162 C2CD2L C2orf42 C2orf92 C4orf36 C6orf163 C6orf89 CA5B CACHD1 CACNA1A CACNA1C CACNA1G CACNA1H CACNA2D3 CACNA2D4 CACNB1 CACNB2 CACNB3 CAD CADM1 CADPS CALCOCO1 CALML4 CAMK1G CAMK2G CAMKK2 CAMLG CAMSAP1 CAMTA2 CANT1 CAPN12 CAPN3 CARD8 CARD9 CARF CARM1 CARMIL1 CARMIL3 CASK CASP2 CASP3 CASP6 CASP8 CAST CATSPERG CBARP CBFA2T2 CBLB CBY1 CCDC120 CCDC125 CCDC136 CCDC138 CCDC142 CCDC157 CCDC159 CCDC160 CCDC169 CCDC191 CCDC198 CCDC32 CCDC33 CCDC57 CCDC74A CCDC78 CCDC92 CCHCR1 CCM2 CCNDBP1 CCNL1 CCNL2 CCNP CD200 CD55 CDCA7L CDH13 CDH23 CDK10 CDK11B CDK5RAP2 CDK5RAP3 CDKL3 CEACAM19 CELF1 CELF3 CELF4 CELF6 CENPK CEP131 CEP170 CEP192 CEP20 CEP250 CEP295 CEP43 CEP44 CEP57 CEP57L1 CEP89 CES4A CFAP119 CFAP144 CFAP276 CFAP300 CFAP410 CFAP69 CFAP70 CFAP95 CHD5 CHD8 CHEK2 CHKB CHODL CHORDC1 CHRNA3 CHRNB1 CHTF18 CHTF8 CIMIP6 CIRBP CKMT2 CLASP1 CLASP2 CLBA1 CLDN19 CLDND1 CLEC2D CLHC1 CLN3 CLN5 CLPTM1 CLTA CMC1 CNDP2 CNIH3 CNNM4 CNOT1 CNOT6 CNOT8 CNTN5 COA8 COBL COBLL1 COG4 COL13A1 COL24A1 COL25A1 COLEC12 COMMD6 COPZ2 COQ6 COX18 CPA6 CPEB4 CPLANE1 CPNE1 CPNE5 CPNE6 CPNE7 CPSF4 CPSF7 CPTP CPZ CRB3 CREB5 CREBZF CRHR1 CRYZL1 CSAD CSNK1D CTBP2 CTC1 CTNS CTPS1 CTU2 CUL5 CUL7 CUX1 CWC25 CWF19L1 CXCL3 CXXC1 CYB561D1 CYB5R5 CYBC1 CYP4V2 CYRIB DAAM1 DAB2 DAG1 DAGLB DBF4 DBF4B DCAF7 DCLK2 DCLRE1C DCTD DCTN1 DCUN1D4 DCUN1D5 DCXR DDHD1 DDX11 DDX41 DDX5 DDX51 DDX54 DDX55 DDX60L DECR2 DEF8 DEMA1 DENND1A DENND2B DEPDC4 DERL3 DFFB DGKA DGKH DGLUCY DHDH DHRS4L2 DHRS7 DHX29 DHX30 DHX33 DHX35 DIAPH2 DKKL1 DLG2 DLGAP4 DMAC2 DMKN DMPK DMTF1 DMTN DMWD DNA2 DNAJC10 DNAJC14 DNAJC19 DNAJC25 DNASE1 DNHD1 DNM1 DNMT3A DOCK7 DOCK8 DOCK9 DONSON DPAGT1 DPF1 DPH1 DPH7 DPM1 DPY19L3 DRAM2 DRC1 DRC12 DRC4 DRP2 DSN1 DST DTX3 DTYMK DXO DYNC1I2 DYNC2H1 DYRK1A DYRK1B DYRK4 DZANK1 E2F6 EAF2 EBF1 EBF3 EBP ECHDC2 EDN2 EEF1D EFHC1 EFS EGFL8 EIF2A EIF4G3 ELMO2 ELOVL1 EML5 EML6 EMSY ENDOV ENGASE ENOSF1 ENSA ENTPD4 ENTPD6 ENTR1 EOLA2 EPB41L1 EPB41L2 EPB41L3 EPHA10 EPHA5 EPHB6 EPOR EPS8L1 EPS8L2 ERBIN ERCC6L2 ERI2 ERICH5 ETHE1 ETNPPL ETV7 EVA1C EVI5L EXD2 EXD3 EXOC3 EXOC6B EXOG EXOSC8 EXOSC9 EXTL1 EYA1 EYA3 EYS F12 F3 F7 FAABTP FAAH FAAP100 FAAP24 FAH FAHD2A FAHD2B FAIM FAM111A FAM149B1 FAM171A2 FAM184A FAM193B FAM20A FAM219B FAM221A FAM227B FAM228B FANCA FANK1 FASTKD1 FASTKD3 FAT1 FBLIM1 FBXL12 FBXL6 FCGRT FCHO1 FCSK FDXR FERMT2 FGD6 FGF1 FGF17 FGF8 FGFR1 FGFR2 FGFR3 FGFR4 FGGY FHL3 FIGNL1 FKBP14 FKBP7 FKRP FLACC1 FLNB FLRT3 FMO2 FMO5 FMR1 FN1 FNDC4 FNIP2 FOSB FOXN3 FRMD5 FRMD8 FRMPD2 FSCN2 FSD1L FTCD FUS FUT3 FUZ FXYD7 FZD6 GABPB1 GABPB2 GABRG2 GADD45B GAL3ST1 GALT GAPVD1 GAREM2 GARNL3 GAS2L3 GAS7 GATAD2A GBGT1 GCGR GCLM GDPD2 GDPD3 GDPD5 GFRA1 GGA1 GGCT GGT1 GHR GIPC1 GIT2 GK GLCCI1 GLMP GNB1L GNPDA1 GOLGA4 GOLM2 GOSR1 GPM6A GPR107 GPR85 GPS1 GPS2 GRAMD1A GRAMD1B GRAMD2B GRB10 GRB7 GRIA2 GRIA4 GRIK2 GRIN1 GRINA GRIP2 GRIPAP1 GSDMB GSN GSTM1 GSTO2 GSTZ1 GTF2H3 GTF2H4 GTF2I GUF1 GUK1 GZF1 HACL1 HAGHL HAUS2 HAX1 HCFC1R1 HCN3 HDAC10 HDAC11 HDAC6 HDAC7 HDAC9 HDX HEG1 HEMK2 HES4 HEXD HEXIM2 HEY1 HFE HIKESHI HIVEP3 HLA-A HLA-C HMGB1 HMGCLL1 HMGN1 HNF1B HNRNPH1 HNRNPLL HOXB3 HRAS HSD11B1L HSD17B14 HSD3B7 HSPBAP1 HYDIN IAH1 IDH3B IFFO1 IFI27 IFI27L1 IFI44 IFT122 IFT27 IFT46 IFT80 IFT88 IFTAP IGF1R IGSF1 IL17RC IL32 IL4I1 ILK ILKAP IMMP1L IMPA1 IMPDH1 INO80E INPP1 INPP5B INPP5K INPPL1 INSIG2 INTS11 INTS14 INTS4 INTS6L INTS8 IPO4 IQCE IRAK1BP1 IRAK4 IRF3 IRF5 IRF7 ISCU ITGA7 ITIH4 ITM2C IWS1 JKAMP JMJD7-PLA2G4B KANK2 KANK4 KANSL1L KAT6B KCNH8 KCNK2 KCNMA1 KCTD17 KCTD21 KCTD9 KDM4C KDM6A KIAA0040 KIAA0408 KIAA0753 KIAA0825 KIAA1217 KIDINS220 KIF12 KIF13A KIF16B KIFC3 KLHDC2 KLHDC4 KLHDC8A KLHL13 KLHL2 KLHL24 KLHL3 KLHL8 KLK4 KMT2E KMT5C KNOP1 KRABD5 KRI1 KYAT1 L3HYPDH L3MBTL2 LAMA2 LAMP2 LARP1 LAS1L LCN12 LDLR LEMD1 LETMD1 LHFPL3 LIMS2 LIN9 LIPT1 LLGL2 LMAN1L LMLN LMO3 LMO7 LONRF1 LPAR2 LPAR4 LPCAT4 LRIF1 LRP8 LRR1 LRRC14 LRRC20 LRRC23 LRRC75A LRRFIP1 LSM14A LSS LST1 LTBP1 LTBP3 LUC7L LUC7L2 LY6G6C LYN LYNX1 LYRM1 MACF1 MADD MAEA MAFG MAGI1 MAN2A2 MAN2C1 MAP2 MAP3K12 MAP3K9 MAP4K4 MAPK11 MAPKBP1 MARCHF1 MARCHF2 MARCHF8 MARK4 MAX MBD1 MBNL2 MCAT MCF2L MDM4 MECR MEF2C MEGF6 MEIG1 MEIS1 METTL1 METTL17 METTL22 METTL23 METTL26 METTL8 MFRP MFSD1 MFSD8 MGAT4B MGAT5B MGRN1 MICAL1 MICALL2 MINK1 MIOS MKNK2 MLST8 MLX MMAB MMP17 MNAT1 MOB3A MOB4 MOCS1 MOCS2 MOK MORN3 MOV10 MPND MPPE1 MR1 MRNIP MROH7 MRPL11 MRPL22 MRPL43 MRPL52 MRPL55 MRPS18C MTA1 MTERF4 MTFMT MTFR1L MTG1 MTHFD2 MTHFD2L MTHFSD MTMR10 MTMR11 MTO1 MTR MTSS1 MUC1 MUTYH MYEF2 MYH7B MYLK MYO15A MYO15B MYO19 MYO6 MYO9B MYOM1 MZF1 N4BP2L2 NAA25 NAA40 NAA60 NAALAD2 NADK NAGA NAGK NAGPA NAPB NAPRT NASP NBEA NBPF11 NBPF15 NCALD NCAPD3 NCAPH NCKIPSD NDE1 NDRG2 NDRG4 NDUFAF7 NDUFS5 NDUFV1 NECAB3 NEDD4L NEIL1 NEK3 NEK9 NEMF NEO1 NF2 NFASC NFATC3 NFATC4 NFIB NFIC NFKB2 NFKBID NFRKB NFS1 NFYB NGLY1 NIP7 NIPA1 NIPA2 NIT1 NIT2 NKAPD1 NKIRAS2 NLE1 NME6 NME7 NME9 NMRAL1 NMRK1 NOC3L NOD1 NOL8 NOP56 NOSIP NPIPB9 NPL NQO1 NQO2 NR1H3 NR2C2AP NRCAM NRP1 NRXN2 NSMCE2 NSMF NSRP1 NSUN4 NT5M NTAN1 NTM NTPCR NTRK3 NUBP1 NUBP2 NUDT17 NUDT22 NUDT8 NUMA1 NUMB NUP153 NUP54 NUP62 NUP62CL NVL NXF1 OAZ3 OBSL1 OCA2 OCEL1 ODF2 ODF2L OGFOD1 OGFOD2 OGFOD3 OPTN ORC4 OS9 OSBPL10 OSBPL9 OSCP1 OSGEPL1 OTUD7A OVGP1 P2RX4 P2RX6 P3H3 P4HA2 P4HTM PAAF1 PABIR2 PABPC1L PABPC4 PACRGL PACSIN2 PADI2 PAMR1 PAOX PAPLN PAQR5 PARD3 PARP12 PARP2 PARPBP PATJ PAX6 PAXX PBX1 PCBP3 PCGF3 PCK2 PCM1 PCMT1 PCSK4 PCSK6 PCSK7 PDCD11 PDCD2 PDE1B PDE4DIP PDE6B PDE6G PDGFC PDGFRB PDLIM2 PDLIM5 PDXK PDZD4 PEAK1 PER3 PEX11A PEX5 PEX5L PFKL PFKM PGAP1 PHF11 PHF20L1 PHF7 PHLDB1 PHLDB3 PHPT1 PIBF1 PICK1 PIDD1 PIEZO2 PIGA PIGG PIGL PIGO PIGQ PIGX PIK3CB PIKFYVE PILRB PIP5KL1 PISD PITRM1 PIWIL4 PKD2 PLA2G6 PLA2R1 PLBD2 PLCB2 PLD2 PLEKHA7 PLEKHB1 PLEKHB2 PLPP1 PLS1 PLSCR1 PLXDC1 PLXNB1 PLXNB3 PMF1 PMS1 PNCK PNISR PNKP PNPLA6 PNPLA7 POC1B POC5 POFUT2 POGZ POLK POLM POLQ POMT1 POMZP3 POPDC2 PORCN POSTN POU2F1 POU6F1 PPARA PPFIA2 PPFIA3 PPFIBP1 PPHLN1 PPIP5K1 PPOX PPP1R12A PPP1R3F PPP1R42 PPP1R9A PPP2R2B PPP2R2D PPP2R5E PPP4R1 PPP6R2 PPP6R3 PPT2 PQBP1 PRCD PRDM2 PRDM4 PRKCD PRKCSH PRKN PRKRIP1 PRMT7 PRPF31 PRPSAP2 PRR13 PRR29 PRR3 PRR5-ARHGAP8 PRR5L PRRC2C PRRT3 PRSS33 PSD4 PSMC5 PSME3IP1 PSMG4 PSPH PSTK PTBP1 PTGES2 PTGS1 PTK2 PTPRE PTPRS PUM1 PWWP3A PXDN PXK PXN PYROXD2 QTRT2 R3HDM1 RAB15 RAB26 RAB30 RAB7B RABGGTA RABL2A RACK1 RAD1 RAD17 RAD51AP1 RAD51D RAD52 RAD54B RAD9A RALGAPA1 RALGPS1 RANBP17 RANBP3 RANGRF RAPGEF3 RAPGEF4 RAPGEF6 RASGRP2 RAVER2 RBIS RBM11 RBM23 RBM25 RBM6 RBMS2 RBMX RBMXL1 RCE1 RDH16 RDH5 RDM1 RECK RECQL RECQL4 REEP6 RELL2 RERG RFC2 RFESD RFNG RFX5 RGL3 RGR RGS5 RGS9 RHBDF2 RHBDL3 RHCE RHOC RHOT1 RHOT2 RIC3 RIIAD1 RIN1 RIN2 RIOK1 RIPOR1 RLBP1 RMND5B RMP64 RNASEK RNF135 RNF14 RNF146 RNF175 RNF207 RNF212 RNF220 RNF44 RNFT1 RNH1 RO60 ROBO3 RPAIN RPAP1 RPE RPGR RPGRIP1 RPGRIP1L RPH3AL RPP30 RPRD1A RPS15A RPS24 RPS9 RPTOR RPUSD1 RPUSD3 RSKR RSRC2 RSRP1 RSU1 RTRAF RUBCN RUBCNL RUFY3 RUNX2 RWDD3 SACM1L SAG SAP30L SBF2 SCAMP5 SCAPER SCLY SCN2A SCYL3 SDHAF2 SEC14L1 SEC14L6 SEC16A SEC31A SEC61A2 SEC62 SEMA4D SEMA4F SEMA4G SEMA6C SEPTIN2 SEPTIN6 SERF2 SERGEF SERHL2 SETD4 SETD5 SETD6 SEZ6L2 SFT2D1 SGCE SGIP1 SGSH SGSM3 SH3PXD2B SH3TC1 SH3YL1 SHF SIRAL1 SIRT2 SLC10A7 SLC12A4 SLC16A4 SLC24A1 SLC25A19 SLC25A22 SLC25A23 SLC25A25 SLC25A26 SLC25A29 SLC25A3 SLC25A39 SLC2A8 SLC35A2 SLC35B1 SLC35F5 SLC37A3 SLC37A4 SLC38A6 SLC38A9 SLC43A1 SLC43A2 SLC43A3 SLC4A3 SLC4A5 SLC7A9 SLC8B1 SLC9A6 SLC9B2 SLTM SLU7 SMARCA1 SMARCA2 SMARCC2 SMARCD3 SMG7 SMIM8 SMPD4 SMPDL3A SMTN SMUG1 SNAP23 SNAP91 SNAPC5 SNCAIP SNRNP70 SNRPA1 SNRPN SNX11 SNX16 SNX17 SORBS1 SP110 SPAG4 SPAG8 SPATA18 SPATA6L SPATS2 SPEF1 SPEG SPIRE1 SPOP SPTB SRCIN1 SRD5A1 SREBF1 SRPK1 SRRM1 SRRM3 SRSF5 SRSF6 SSBP3 SSBP4 ST3GAL2 ST3GAL6 ST6GALNAC6 ST7L STAP2 STARD3 STARD5 STAT2 STAT6 STAU2 STIL STK16 STK32B STK33 STOML1 STOX2 STRADA STX3 STXBP2 STXBP4 SUGP2 SULT4A1 SUMF2 SUN1 SUOX SUPT20H SURF4 SYBU SYCP2L SYNGAP1 SYNJ2BP-COX16 SYNRG SYT7 SYVN1 SZRD1 TAB3 TAC1 TACC2 TAF11 TAF15 TAF1A TAF1C TAF1D TAFAZZIN TARDBP TBC1D31 TBC1D5 TBCEL TBCK TBL1X TBL1XR1 TBXAS1 TCEA1 TCEAL1 TCERG1 TCF21 TCF25 TCF4 TCF7L2 TCP1 TCTN1 TDRD3 TEAD1 TEAD4 TEC TEDC1 TEKT1 TENM1 TENT2 TEPSIN TESMIN TEX9 TFIP11 TGS1 TH THADA THAP6 THOC1 THOC5 THOP1 THRB TIAL1 TIMM23B TIMMDC1 TINAGL1 TIRAP TJAP1 TLCD3A TLE2 TM2D3 TMCC1 TMCO6 TMEM116 TMEM120A TMEM134 TMEM135 TMEM150A TMEM161B TMEM191B TMEM191C TMEM201 TMEM214 TMEM218 TMEM231 TMEM232 TMEM25 TMEM267 TMEM33 TMEM44 TMEM52 TMEM79 TMEM87B TMEM91 TMPO TMPRSS5 TNFRSF25 TNIK TNIP1 TNK2 TNNT2 TNNT3 TNRC6A TNRC6C TOM1L2 TOMM40L TOP1MT TOP3A TOP6BL TOR1AIP1 TOR2A TOX3 TP53I11 TP53I13 TPCN1 TPCN2 TPD52L1 TPD52L2 TPGS2 TPK1 TPM1 TPM3 TPRA1 TRAF4 TRAPPC2 TRAPPC6A TRAPPC6B TRERF1 TRIM11 TRIM16 TRIM26 TRIM41 TRIM5 TRIM65 TRIM66 TRIP6 TRIQK TRMT10B TRMT13 TRMT2B TRMU TRO TROAP TRPC4 TRPM1 TRPT1 TSEN54 TSGA10 TSNAXIP1 TSPAN17 TSPAN18 TSPOAP1 TSPYL2 TTBK2 TTC19 TTC31 TTC33 TTLL3 TTLL5 TTYH1 TUBD1 TUBGCP4 TVP23A TXNDC11 TYW5 U2AF1L4 UAP1 UAP1L1 UBA3 UBAP2 UBE2C UBE2G1 UBE2I UBE2J2 UBE3B UBE3D UBIAD1 UBP1 UBXN11 UBXN2B UEVLD UFD1 UGGT1 UGP2 UHRF2 UIMC1 ULK3 ULK4 UNC13B UNC45A UNC50 UNC5C UNC79 USP4 USP48 USP49 USP8 USPL1 VCAN VEGFA VPS29 VPS33B VPS39 VTI1A VWA5B2 VWA7 WASHC4 WDFY3 WDR11 WDR27 WDR45 WDR6 WDR73 WHAMM XIAP XKR8 XPNPEP3 XRRA1 XYLT2 YAP1 YBEY YBX2 YJEFN3 ZBED8 ZCWPW1 ZDHHC4 ZDHHC6 ZFAND1 ZFP2 ZFR2 ZFYVE19 ZFYVE27 ZGPAT ZGRF1 ZHX1 ZKSCAN7 ZMYM6 ZNF107 ZNF121 ZNF133 ZNF142 ZNF154 ZNF155 ZNF160 ZNF169 ZNF17 ZNF177 ZNF180 ZNF185 ZNF19 ZNF195 ZNF222 ZNF223 ZNF225 ZNF250 ZNF254 ZNF266 ZNF268 ZNF280C ZNF280D ZNF283 ZNF286A ZNF302 ZNF317 ZNF334 ZNF33A ZNF385A ZNF396 ZNF397 ZNF410 ZNF415 ZNF418 ZNF43 ZNF431 ZNF433 ZNF438 ZNF461 ZNF468 ZNF491 ZNF496 ZNF512 ZNF517 ZNF528 ZNF529 ZNF544 ZNF559 ZNF559-ZNF177 ZNF562 ZNF567 ZNF569 ZNF585A ZNF606 ZNF608 ZNF613 ZNF618 ZNF619 ZNF649 ZNF653 ZNF655 ZNF660 ZNF692 ZNF7 ZNF700 ZNF707 ZNF713 ZNF714 ZNF74 ZNF772 ZNF782 ZNF789 ZNF808 ZNF821 ZNF83 ZNF839 ZNF852 ZNF875 ZNF879 ZNF880 ZNG1A ZNG1E ZSCAN18 ZSCAN21 ZSCAN31 ZSWIM7 ZWINT

Column: 41467_2018_6448_MOESM6_ESM.xlsx-retinal_organoids-Unnamed_2
Caption: retained introns, alternative 5′ and 3′ splice sites, and mutually exclusive exons; Supplementary Data **4**  Supplementary Data 4
Genes (1746): ABCA1 ABCA5 ABCB6 ABCB7 ABCC10 ABCC6 ABCD4 ABCG1 ABHD11 ABHD14A-ACY1 ABHD3 ABI1 ABI3BP ABLIM3 ACAA1 ACAD11 ACAD9 ACADM ACADVL ACBD5 ACP1 ACSF3 ACTL6B ACTN4 ACTR1B ACY1 ADAM15 ADAM23 ADAM33 ADAMTS10 ADAMTS13 ADAMTS19 ADCK1 ADCY3 ADCY6 ADD1 ADGRB2 ADGRG2 ADGRL1 ADGRL2 AFG2B AFMID AGA AGAP2 AGBL2 AGRN AGTRAP AHNAK AIFM1 AIPL1 AIRIM AKAP6 AKAP8L ALDH16A1 ALDH18A1 ALDH3A2 ALDH5A1 ALDH7A1 ALG8 ALG9 ALKBH3 ALKBH6 ALPL ALS2CL AMDHD2 AMOTL1 AMPH AMT ANK1 ANK3 ANKAR ANKDD1A ANKMY1 ANKRD10 ANKRD13B ANKRD42 ANKRD6 ANKZF1 ANTKMT ANXA2 AOPEP AP1G2 AP1S2 AP3D1 AP4M1 AP5S1 APBB2 APBB3 APC2 APEX1 APIP APLP1 APP ARAP1 ARAP3 ARFGAP1 ARFGAP2 ARFIP1 ARGLU1 ARHGAP10 ARHGAP19 ARHGAP23 ARHGAP27 ARHGAP32 ARHGAP39 ARHGAP4 ARHGAP44 ARHGAP6 ARHGEF1 ARHGEF10 ARHGEF18 ARHGEF2 ARHGEF3 ARHGEF4 ARHGEF9 ARID4A ARID4B ARL13B ARL16 ARL6 ARMC6 ARRB2 ARRDC1 ARSK ART5 ASAH2B ASB1 ASB8 ASCC1 ASCC2 ASGR1 ASIC2 ASPG ASTE1 ATAD3B ATF5 ATF7 ATG16L2 ATG2A ATG4A ATG9A ATP11B ATP2A1 ATP2A2 ATP2B4 ATP5F1A ATP5MK ATP8A1 ATPAF2 ATXN1 ATXN2 ATXN2L ATXN7 ATXN7L2 AURKA AVL9 AZIN2 BAHCC1 BAIAP2 BAIAP2L2 BANF1 BAZ2A BBOF1 BCKDK BCL11A BCL2L11 BCL2L12 BCO2 BCS1L BDH2 BECN1 BEX3 BICD1 BICDL1 BID BIN1 BKGD BMP4 BNIP2 BOC BORCS8-MEF2B BPTF BRCA1 BRD2 BRD8 BRME1 BROX BRPF1 BSG BTBD19 BTN2A1 BTN3A1 BTRC BYSL C1D C1orf162 C2CD2L C2orf42 C2orf92 C4orf36 C6orf163 C6orf89 CA5B CACHD1 CACNA1A CACNA1C CACNA1G CACNA1H CACNA2D3 CACNA2D4 CACNB1 CACNB2 CACNB3 CAD CADM1 CADPS CALCOCO1 CALML4 CAMK1G CAMK2G CAMKK2 CAMLG CAMSAP1 CAMTA2 CANT1 CAPN12 CAPN3 CARD8 CARD9 CARF CARM1 CARMIL1 CARMIL3 CASK CASP2 CASP3 CASP6 CASP8 CAST CATSPERG CBARP CBFA2T2 CBLB CBY1 CCDC120 CCDC125 CCDC136 CCDC138 CCDC142 CCDC157 CCDC159 CCDC160 CCDC169 CCDC191 CCDC198 CCDC32 CCDC33 CCDC57 CCDC74A CCDC78 CCDC92 CCHCR1 CCM2 CCNDBP1 CCNL1 CCNL2 CCNP CD200 CD55 CDCA7L CDH13 CDH23 CDK10 CDK11B CDK5RAP2 CDK5RAP3 CDKL3 CEACAM19 CELF1 CELF3 CELF4 CELF6 CENPK CEP131 CEP170 CEP192 CEP20 CEP250 CEP295 CEP43 CEP44 CEP57 CEP57L1 CEP89 CES4A CFAP119 CFAP144 CFAP276 CFAP300 CFAP410 CFAP69 CFAP70 CFAP95 CHD5 CHD8 CHEK2 CHKB CHODL CHORDC1 CHRNA3 CHRNB1 CHTF18 CHTF8 CIMIP6 CIRBP CKMT2 CLASP1 CLASP2 CLBA1 CLDN19 CLDND1 CLEC2D CLHC1 CLN3 CLN5 CLPTM1 CLTA CMC1 CNDP2 CNIH3 CNNM4 CNOT1 CNOT6 CNOT8 CNTN5 COA8 COBL COBLL1 COG4 COL13A1 COL24A1 COL25A1 COLEC12 COMMD6 COPZ2 COQ6 COX18 CPA6 CPEB4 CPLANE1 CPNE1 CPNE5 CPNE6 CPNE7 CPSF4 CPSF7 CPTP CPZ CRB3 CREB5 CREBZF CRHR1 CRYZL1 CSAD CSNK1D CTBP2 CTC1 CTNS CTPS1 CTU2 CUL5 CUL7 CUX1 CWC25 CWF19L1 CXCL3 CXXC1 CYB561D1 CYB5R5 CYBC1 CYP4V2 CYRIB DAAM1 DAB2 DAG1 DAGLB DBF4 DBF4B DCAF7 DCLK2 DCLRE1C DCTD DCTN1 DCUN1D4 DCUN1D5 DCXR DDHD1 DDX11 DDX41 DDX5 DDX51 DDX54 DDX55 DDX60L DECR2 DEF8 DEMA1 DENND1A DENND2B DEPDC4 DERL3 DFFB DGKA DGKH DGLUCY DHDH DHRS4L2 DHRS7 DHX29 DHX30 DHX33 DHX35 DIAPH2 DKKL1 DLG2 DLGAP4 DMAC2 DMKN DMPK DMTF1 DMTN DMWD DNA2 DNAJC10 DNAJC14 DNAJC19 DNAJC25 DNASE1 DNHD1 DNM1 DNMT3A DOCK7 DOCK8 DOCK9 DONSON DPAGT1 DPF1 DPH1 DPH7 DPM1 DPY19L3 DRAM2 DRC1 DRC12 DRC4 DRP2 DSN1 DST DTX3 DTYMK DXO DYNC1I2 DYNC2H1 DYRK1A DYRK1B DYRK4 DZANK1 E2F6 EAF2 EBF1 EBF3 EBP ECHDC2 EDN2 EEF1D EFHC1 EFS EGFL8 EIF2A EIF4G3 ELMO2 ELOVL1 EML5 EML6 EMSY ENDOV ENGASE ENOSF1 ENSA ENTPD4 ENTPD6 ENTR1 EOLA2 EPB41L1 EPB41L2 EPB41L3 EPHA10 EPHA5 EPHB6 EPOR EPS8L1 EPS8L2 ERBIN ERCC6L2 ERI2 ERICH5 ETHE1 ETNPPL ETV7 EVA1C EVI5L EXD2 EXD3 EXOC3 EXOC6B EXOG EXOSC8 EXOSC9 EXTL1 EYA1 EYA3 EYS F12 F3 F7 FAABTP FAAH FAAP100 FAAP24 FAH FAHD2A FAHD2B FAIM FAM111A FAM149B1 FAM171A2 FAM184A FAM193B FAM20A FAM219B FAM221A FAM227B FAM228B FANCA FANK1 FASTKD1 FASTKD3 FAT1 FBLIM1 FBXL12 FBXL6 FCGRT FCHO1 FCSK FDXR FERMT2 FGD6 FGF1 FGF17 FGF8 FGFR1 FGFR2 FGFR3 FGFR4 FGGY FHL3 FIGNL1 FKBP14 FKBP7 FKRP FLACC1 FLNB FLRT3 FMO2 FMO5 FMR1 FN1 FNDC4 FNIP2 FOSB FOXN3 FRMD5 FRMD8 FRMPD2 FSCN2 FSD1L FTCD FUS FUT3 FUZ FXYD7 FZD6 GABPB1 GABPB2 GABRG2 GADD45B GAL3ST1 GALT GAPVD1 GAREM2 GARNL3 GAS2L3 GAS7 GATAD2A GBGT1 GCGR GCLM GDPD2 GDPD3 GDPD5 GFRA1 GGA1 GGCT GGT1 GHR GIPC1 GIT2 GK GLCCI1 GLMP GNB1L GNPDA1 GOLGA4 GOLM2 GOSR1 GPM6A GPR107 GPR85 GPS1 GPS2 GRAMD1A GRAMD1B GRAMD2B GRB10 GRB7 GRIA2 GRIA4 GRIK2 GRIN1 GRINA GRIP2 GRIPAP1 GSDMB GSN GSTM1 GSTO2 GSTZ1 GTF2H3 GTF2H4 GTF2I GUF1 GUK1 GZF1 HACL1 HAGHL HAUS2 HAX1 HCFC1R1 HCN3 HDAC10 HDAC11 HDAC6 HDAC7 HDAC9 HDX HEG1 HEMK2 HES4 HEXD HEXIM2 HEY1 HFE HIKESHI HIVEP3 HLA-A HLA-C HMGB1 HMGCLL1 HMGN1 HNF1B HNRNPH1 HNRNPLL HOXB3 HRAS HSD11B1L HSD17B14 HSD3B7 HSPBAP1 HYDIN IAH1 IDH3B IFFO1 IFI27 IFI27L1 IFI44 IFT122 IFT27 IFT46 IFT80 IFT88 IFTAP IGF1R IGSF1 IL17RC IL32 IL4I1 ILK ILKAP IMMP1L IMPA1 IMPDH1 INO80E INPP1 INPP5B INPP5K INPPL1 INSIG2 INTS11 INTS14 INTS4 INTS6L INTS8 IPO4 IQCE IRAK1BP1 IRAK4 IRF3 IRF5 IRF7 ISCU ITGA7 ITIH4 ITM2C IWS1 JKAMP JMJD7-PLA2G4B KANK2 KANK4 KANSL1L KAT6B KCNH8 KCNK2 KCNMA1 KCTD17 KCTD21 KCTD9 KDM4C KDM6A KIAA0040 KIAA0408 KIAA0753 KIAA0825 KIAA1217 KIDINS220 KIF12 KIF13A KIF16B KIFC3 KLHDC2 KLHDC4 KLHDC8A KLHL13 KLHL2 KLHL24 KLHL3 KLHL8 KLK4 KMT2E KMT5C KNOP1 KRABD5 KRI1 KYAT1 L3HYPDH L3MBTL2 LAMA2 LAMP2 LARP1 LAS1L LCN12 LDLR LEMD1 LETMD1 LHFPL3 LIMS2 LIN9 LIPT1 LLGL2 LMAN1L LMLN LMO3 LMO7 LONRF1 LPAR2 LPAR4 LPCAT4 LRIF1 LRP8 LRR1 LRRC14 LRRC20 LRRC23 LRRC75A LRRFIP1 LSM14A LSS LST1 LTBP1 LTBP3 LUC7L LUC7L2 LY6G6C LYN LYNX1 LYRM1 MACF1 MADD MAEA MAFG MAGI1 MAN2A2 MAN2C1 MAP2 MAP3K12 MAP3K9 MAP4K4 MAPK11 MAPKBP1 MARK4 MAX MBD1 MBNL2 MCAT MCF2L MDM4 MECR MEF2C MEGF6 MEIG1 MEIS1 METTL1 METTL17 METTL22 METTL23 METTL26 METTL8 MFRP MFSD1 MFSD8 MGAT4B MGAT5B MGRN1 MICAL1 MICALL2 MINK1 MIOS MKNK2 MLST8 MLX MMAB MMP17 MNAT1 MOB3A MOB4 MOCS1 MOCS2 MOK MORN3 MOV10 MPND MPPE1 MR1 MRNIP MROH7 MRPL11 MRPL22 MRPL43 MRPL52 MRPL55 MRPS18C MTA1 MTERF4 MTFMT MTFR1L MTG1 MTHFD2 MTHFD2L MTHFSD MTMR10 MTMR11 MTO1 MTR MTSS1 MUC1 MUTYH MYEF2 MYH7B MYLK MYO15A MYO15B MYO19 MYO6 MYO9B MYOM1 MZF1 N4BP2L2 NAA25 NAA40 NAA60 NAALAD2 NADK NAGA NAGK NAGPA NAPB NAPRT NASP NBEA NBPF11 NBPF15 NCALD NCAPD3 NCAPH NCKIPSD NDE1 NDRG2 NDRG4 NDUFAF7 NDUFS5 NDUFV1 NECAB3 NEDD4L NEIL1 NEK3 NEK9 NEMF NEO1 NF2 NFASC NFATC3 NFATC4 NFIB NFIC NFKB2 NFKBID NFRKB NFS1 NFYB NGLY1 NIP7 NIPA1 NIPA2 NIT1 NIT2 NKAPD1 NKIRAS2 NLE1 NME6 NME7 NME9 NMRAL1 NMRK1 NOC3L NOD1 NOL8 NOP56 NOSIP NPIPB9 NPL NQO1 NQO2 NR1H3 NR2C2AP NRCAM NRP1 NRXN2 NSMCE2 NSMF NSRP1 NSUN4 NT5M NTAN1 NTM NTPCR NTRK3 NUBP1 NUBP2 NUDT17 NUDT22 NUDT8 NUMA1 NUMB NUP153 NUP54 NUP62 NUP62CL NVL NXF1 OAZ3 OBSL1 OCA2 OCEL1 ODF2 ODF2L OGFOD1 OGFOD2 OGFOD3 OPTN ORC4 OS9 OSBPL10 OSBPL9 OSCP1 OSGEPL1 OTUD7A OVGP1 P2RX4 P2RX6 P3H3 P4HA2 P4HTM PAAF1 PABIR2 PABPC1L PABPC4 PACRGL PACSIN2 PADI2 PAMR1 PAOX PAPLN PAQR5 PARD3 PARP12 PARP2 PARPBP PATJ PAX6 PAXX PBX1 PCBP3 PCGF3 PCK2 PCM1 PCMT1 PCSK4 PCSK6 PCSK7 PDCD11 PDCD2 PDE1B PDE4DIP PDE6B PDE6G PDGFC PDGFRB PDLIM2 PDLIM5 PDXK PDZD4 PEAK1 PER3 PEX11A PEX5 PEX5L PFKL PFKM PGAP1 PHF11 PHF20L1 PHF7 PHLDB1 PHLDB3 PHPT1 PIBF1 PICK1 PIDD1 PIEZO2 PIGA PIGG PIGL PIGO PIGQ PIGX PIK3CB PIKFYVE PILRB PIP5KL1 PISD PITRM1 PIWIL4 PKD2 PLA2G6 PLA2R1 PLBD2 PLCB2 PLD2 PLEKHA7 PLEKHB1 PLEKHB2 PLPP1 PLS1 PLSCR1 PLXDC1 PLXNB1 PLXNB3 PMF1 PMS1 PNCK PNISR PNKP PNPLA6 PNPLA7 POC1B POC5 POFUT2 POGZ POLK POLM POLQ POMT1 POMZP3 POPDC2 PORCN POSTN POU2F1 POU6F1 PPARA PPFIA2 PPFIA3 PPFIBP1 PPHLN1 PPIP5K1 PPOX PPP1R12A PPP1R3F PPP1R42 PPP1R9A PPP2R2B PPP2R2D PPP2R5E PPP4R1 PPP6R2 PPP6R3 PPT2 PQBP1 PRCD PRDM2 PRDM4 PRKCD PRKCSH PRKN PRKRIP1 PRMT7 PRPF31 PRPSAP2 PRR13 PRR29 PRR3 PRR5-ARHGAP8 PRR5L PRRC2C PRRT3 PRSS33 PSD4 PSMC5 PSME3IP1 PSMG4 PSPH PSTK PTBP1 PTGES2 PTGS1 PTK2 PTPRE PTPRS PUM1 PXDN PXK PXN PYROXD2 QTRT2 R3HDM1 RAB15 RAB26 RAB30 RAB7B RABGGTA RABL2A RACK1 RAD1 RAD17 RAD51AP1 RAD51D RAD52 RAD54B RAD9A RALGAPA1 RALGPS1 RANBP17 RANBP3 RANGRF RAPGEF3 RAPGEF4 RAPGEF6 RASGRP2 RAVER2 RBIS RBM11 RBM23 RBM25 RBM6 RBMS2 RBMX RBMXL1 RCE1 RDH16 RDH5 RDM1 RECK RECQL RECQL4 REEP6 RELL2 RERG RFC2 RFESD RFNG RFX5 RGL3 RGR RGS5 RGS9 RHBDF2 RHBDL3 RHCE RHOC RHOT1 RHOT2 RIC3 RIIAD1 RIN1 RIN2 RIOK1 RIPOR1 RLBP1 RMND5B RMP64 RNASEK RNF135 RNF14 RNF146 RNF175 RNF207 RNF212 RNF220 RNF44 RNFT1 RNH1 RO60 ROBO3 RPAIN RPAP1 RPE RPGR RPGRIP1 RPGRIP1L RPH3AL RPP30 RPRD1A RPS15A RPS24 RPS9 RPTOR RPUSD1 RPUSD3 RSKR RSRC2 RSRP1 RSU1 RTRAF RUBCN RUBCNL RUFY3 RUNX2 RWDD3 SACM1L SAG SAP30L SBF2 SCAMP5 SCAPER SCHIP1 SCLY SCN2A SCYL3 SDHAF2 SEC14L1 SEC14L6 SEC16A SEC31A SEC61A2 SEC62 SEMA4D SEMA4F SEMA4G SEMA6C SERF2 SERGEF SERHL2 SETD4 SETD5 SETD6 SEZ6L2 SFT2D1 SGCE SGIP1 SGSH SGSM3 SH3PXD2B SH3TC1 SH3YL1 SHF SIRAL1 SIRT2 SLC10A7 SLC12A4 SLC16A4 SLC24A1 SLC25A19 SLC25A22 SLC25A23 SLC25A25 SLC25A26 SLC25A29 SLC25A3 SLC25A39 SLC2A8 SLC35A2 SLC35B1 SLC35E2B SLC35F5 SLC37A3 SLC37A4 SLC38A6 SLC38A9 SLC43A1 SLC43A2 SLC43A3 SLC4A3 SLC4A5 SLC7A9 SLC8B1 SLC9A6 SLC9B2 SLTM SLU7 SMARCA1 SMARCA2 SMARCC2 SMARCD3 SMG7 SMIM8 SMPD4 SMPDL3A SMTN SMUG1 SNAP23 SNAP91 SNAPC5 SNCAIP SNRNP70 SNRPA1 SNRPN SNX11 SNX16 SNX17 SOD2 SORBS1 SP110 SPAG4 SPAG8 SPATA18 SPATA6L SPATS2 SPEF1 SPEG SPIRE1 SPOP SPTB SRCIN1 SRD5A1 SREBF1 SRPK1 SRRM1 SRRM3 SRSF5 SRSF6 SSBP3 SSBP4 ST3GAL2 ST3GAL6 ST6GALNAC6 ST7L STAP2 STARD3 STARD5 STAT2 STAT6 STAU2 STIL STK16 STK32B STK33 STOML1 STOX2 STRADA STX3 STXBP2 STXBP4 SUGP2 SULT4A1 SUMF2 SUN1 SUOX SUPT20H SURF4 SYBU SYCP2L SYNGAP1 SYNJ2BP-COX16 SYNRG SYT7 SYVN1 SZRD1 TAB3 TAC1 TACC2 TAF11 TAF15 TAF1A TAF1C TAF1D TARDBP TBC1D26 TBC1D31 TBC1D5 TBC1D7 TBCE TBCEL TBCK TBL1X TBL1XR1 TBXAS1 TCEA1 TCEAL1 TCERG1 TCF21 TCF25 TCF4 TCF7L2 TCP1 TCTN1 TDRD3 TEAD1 TEAD4 TEC TEDC1 TEKT1 TENM1 TENT2 TEPSIN TESMIN TEX9 TFIP11 TGS1 TH THADA THAP6 THOC1 THOC5 THOP1 THRB TIAL1 TIMM23B TIMMDC1 TINAGL1 TIRAP TJAP1 TLCD3A TLE2 TM2D3 TMCC1 TMCO6 TMEM116 TMEM120A TMEM134 TMEM135 TMEM150A TMEM161B TMEM191B TMEM191C TMEM201 TMEM214 TMEM218 TMEM231 TMEM232 TMEM25 TMEM267 TMEM33 TMEM44 TMEM52 TMEM79 TMEM87B TMEM91 TMPO TMPRSS5 TNFRSF25 TNIK TNIP1 TNK2 TNNT2 TNNT3 TNRC6A TNRC6C TOM1L2 TOMM40L TOP1MT TOP3A TOP6BL TOR1AIP1 TOR2A TOX3 TP53I11 TP53I13 TPCN1 TPCN2 TPD52L1 TPD52L2 TPGS2 TPK1 TPM1 TPM3 TPRA1 TRAF4 TRAPPC2 TRAPPC6A TRAPPC6B TRERF1 TRIM11 TRIM16 TRIM26 TRIM41 TRIM5 TRIM65 TRIM66 TRIP6 TRIQK TRMT10B TRMT13 TRMT2B TRMU TRO TROAP TRPC4 TRPM1 TRPT1 TSEN54 TSGA10 TSNAXIP1 TSPAN17 TSPAN18 TSPOAP1 TSPYL2 TTBK2 TTC19 TTC31 TTC33 TTLL3 TTLL5 TTYH1 TUBD1 TUBGCP4 TVP23A TXNDC11 TYW5 U2AF1L4 UAP1 UAP1L1 UBA3 UBAP2 UBE2C UBE2G1 UBE2I UBE2J2 UBE3B UBE3D UBIAD1 UBP1 UBXN11 UBXN2B UEVLD UFD1 UGGT1 UGP2 UHRF2 UIMC1 ULK3 ULK4 UNC13B UNC45A UNC50 UNC5C UNC79 USP4 USP48 USP49 USP8 USPL1 VCAN VEGFA VPS29 VPS33B VPS39 VTI1A VWA5B2 VWA7 WASHC4 WDFY3 WDR11 WDR27 WDR45 WDR6 WDR73 WHAMM XIAP XKR8 XPNPEP3 XRRA1 XYLT2 YAP1 YBEY YBX2 YJEFN3 ZBED8 ZCWPW1 ZDHHC4 ZDHHC6 ZFAND1 ZFP2 ZFR2 ZFYVE19 ZFYVE27 ZGPAT ZGRF1 ZHX1 ZKSCAN7 ZMYM6 ZNF107 ZNF121 ZNF133 ZNF142 ZNF154 ZNF155 ZNF160 ZNF169 ZNF17 ZNF177 ZNF180 ZNF185 ZNF19 ZNF195 ZNF222 ZNF223 ZNF225 ZNF250 ZNF254 ZNF266 ZNF268 ZNF280C ZNF280D ZNF283 ZNF286A ZNF302 ZNF317 ZNF334 ZNF33A ZNF385A ZNF396 ZNF397 ZNF410 ZNF415 ZNF418 ZNF43 ZNF431 ZNF433 ZNF438 ZNF461 ZNF468 ZNF491 ZNF496 ZNF512 ZNF517 ZNF528 ZNF529 ZNF544 ZNF559 ZNF559-ZNF177 ZNF562 ZNF567 ZNF569 ZNF585A ZNF606 ZNF608 ZNF613 ZNF618 ZNF619 ZNF649 ZNF653 ZNF655 ZNF660 ZNF692 ZNF7 ZNF700 ZNF707 ZNF713 ZNF714 ZNF74 ZNF772 ZNF782 ZNF789 ZNF808 ZNF821 ZNF83 ZNF839 ZNF852 ZNF875 ZNF879 ZNF880 ZNG1A ZNG1E ZSCAN18 ZSCAN21 ZSCAN31 ZSWIM7 ZWINT

Column: 41467_2018_6448_MOESM10_ESM.xlsx-z_score_filtering-Unnamed_1
Caption: retinal organoids using TMT labelling and mass spectrometry (Supplementary Figure 10A-F and Supplementary Data **8**)  Supplementary Data 8
Genes (791): A2M AARS1 ABCC9 ACIN1 ACOX1 ACP5 ACSBG1 ACSS3 ACTA2 ACTN4 ADAMTSL1 ADAMTSL5 ADD2 ADGRG1 ADH5 ADK AGPAT5 AHNAK AHNAK2 AHSG AIFM1 AK1 AK2 AK4 AKAP12 AKR1C3 ALB ALDH1L1 ALDH3A1 ALDH4A1 ALDH6A1 ALDH8A1 ALDOB ALDOC ALKBH4 ALYREF ANAPC13 ANGPTL4 ANP32A ANP32B ANXA2 ANXA3 ANXA5 AOX1 APOA1 APOA4 AQP4 ARF1 ARF6 ARHGAP12 ARL3 ARL4C ARSA ARSB ASAH1 ASL ASNS ASPA ASTN1 ATAT1 ATG7 ATL1 ATP1A2 ATP1B2 ATP1B3 ATP5IF1 ATP5PF BAG3 BANF1 BASP1 BAZ1B BBS5 BCL2L13 BCL6 BCLAF1 BHMT BNC1 BOD1L1 BOLA2 BORCS5 BRI3 BSCL2 BST1 BST2 BTF3 BTF3L4 C19orf53 C2orf76 C5orf22 C7 CA2 CA3 CALB2 CALD1 CALM1 CALU CAMK1 CAMK2B CAMK2D CAPN5 CAPRIN1 CAPS CARHSP1 CASP1 CAST CAVIN3 CBFB CBR1 CBR3 CBX1 CBX3 CBX5 CCN1 CCNYL1 CD109 CD200 CD274 CD38 CD44 CD47 CD9 CD99 CDCP1 CDH2 CDKN1C CDKN2A CDKN2C CDV3 CEMIP CGNL1 CHCHD4 CHL1 CHMP2A CHRDL1 CIRBP CKAP4 CKB CKMT1A CLEC18B CLIC1 CLK1 CLTA CLTB CLU CLYBL CMBL CNN1 CNOT2 CNPY2 CNPY3 CNPY4 CNRIP1 CNTFR CNTN1 CNTNAP2 COL18A1 COL9A2 COLEC12 COMTD1 CORO2B COX17 COX4I1 COX5B COX6A1 COX6B1 COX6C COXFA4 COXFA4L2 CPA4 CPNE4 CRABP1 CRELD2 CRMP1 CROCC CRYAB CRYL1 CRYM CSRP1 CTNNA2 CTSB CTSD CTSH CTSL CTSV CTSZ CTTN CUTA CUX1 CXorf38 CYBRD1 CYCS CYRIA DAAM2 DAP DBI DCLK1 DCLK2 DCT DCX DLD DLG1 DLG2 DLG3 DNAJC8 DNASE2 DNM3 DNMT3A DPF2 DPH6 DPP3 DPY30 DPYS DPYSL2 DPYSL3 DPYSL5 DSP DSTN EBNA1BP2 EDF1 EDNRB EEF1D EIF4B ELAVL2 ELFN1 ELOVL7 EMILIN1 ENDOD1 ENSA ENTPD2 ENY2 EPB41L3 EPHX1 ERH ERICH5 ERMN ERP29 ERP44 ESRRA EWSR1 F2 F3 F5 FABP3 FABP7 FAHD1 FAM76B FASN FAU FERMT2 FH FHL1 FKBP2 FKBP3 FKBP7 FN1 FRMD4A FTL FUBP1 FUS GAB1 GADD45GIP1 GALC GALK1 GALNT13 GALNT16 GAMT GAP43 GAPVD1 GATB GATM GBP2 GC GCLM GCSH GDA GDF15 GDPD2 GEM GFAP GFPT1 GLUL GM2A GMPR GNAO1 GNAS GNB5 GNG12 GNPDA2 GNS GON7 GOT1 GOT2 GPD2 GPM6A GPM6B GPR143 GPT2 GPX3 GPX7 GRN GSDME GSS GSTM3 GTF2F2 GUCY1B1 GUSB GYG2 H1-0 H1-2 H1-3 H1-4 H1-5 H2AC20 H2AC21 H2AC4 H2AX HBA1 HBG1 HDGF HDGFL3 HEPACAM HKDC1 HLA-DPA1 HLA-DRA HLA-DRB1 HMGA1 HMGA2 HMGB1 HMGB2 HMGB3 HMGCS1 HMGN1 HMGN2 HMGN3 HMGN4 HMOX1 HNMT HNRNPAB HNRNPD HNRNPDL HOMER1 HPX HSD17B2 HSPA12A HSPA5 HSPA8 HSPE1 HTRA1 IFIT1 IFRD1 IGFBP3 IL17RD ILF2 ILF3 INS IPO7 IQGAP2 IRS2 ISG15 ISY1 ITGA11 ITGA2 ITIH2 ITIH4 ITPA ITPKB JAM3 JPT1 KCTD12 KCTD6 KDM5B KHDRBS1 KHSRP KIF2B KNG1 KRT18 KRT19 KRT2 KRT7 KRT8 KTN1 L3HYPDH LAMTOR1 LDHA LDHB LGALS3 LGMN LMNA LMNB1 LMNB2 LOXL4 LRPAP1 LRRC59 LRRFIP2 LRRN1 LUZP1 LY6H MACO1 MACROH2A1 MACROH2A2 MANF MAOA MAOB MAP2 MAP2K1 MAP4 MAPK1 MAPRE2 MARCKSL1 MAVS MCM3 MCRIP1 MDH2 MEST MET MGST3 MIX23 MOCS2 MOXD1 MRC2 MT3 MTARC2 MTTP MX1 MXRA7 MYCBP MYH11 MYH9 MYL12B MYL6 MYL6B MYO1B NAA38 NADK2 NAXE NCALD NCAM1 NCAN NDRG2 NDUFA3 NDUFA8 NDUFC1 NDUFS6 NDUFV3 NENF NES NEXN NHERF1 NIBAN1 NIF3L1 NMNAT1 NMRK1 NNMT NOC3L NOLC1 NOP14 NOVA2 NPC2 NPM1 NQO1 NR2E1 NRBP2 NRCAM NRP1 NSFL1C NTN1 NUCB2 NUCKS1 NUCLEOLIN NUDT1 NUDT2 NUDT21 NUDT4 OGFRL1 OSBPL3 OTC OTX2 P3H1 P4HB P4HTM PADI2 PAFAH1B1 PANK2 PARD3B PARK7 PAWR PBK PC PCDHGC3 PCLO PCMTD2 PCP4 PDAP1 PDCD5 PDE1C PDE5A PDIA3 PDIA4 PDIA6 PEA15 PEX11A PFKL PFKM PFKP PFN1 PGPEP1 PHGDH PHLDA3 PHPT1 PICALM PIPOX PLAU PLBD2 PLCD1 PLD3 PLEK PLOD2 PLP1 PLPP3 PLS3 PLSCR4 PLXNA2 PLXNC1 PMEL PMVK PNN PODXL2 POGLUT2 POGLUT3 POLR2G POM121 POU3F1 PPIB PPL PPP1CA PPP1R9A PQBP1 PRDX3 PRDX6 PREX1 PRKAR2B PRKCA PRKCSH PRKRIP1 PRPF31 PRPH PRR5L PRRC1 PRRC2C PRSS23 PRUNE2 PSAP PSAT1 PSMA1 PSMA2 PSMA3 PSMA4 PSMA6 PSMA7 PSMB1 PSMB2 PSMB7 PSME3 PSME3IP1 PTBP1 PTGR2 PTMA PTMS PTN RAB10 RAB22A RAB28 RAB31 RALY RAP1GDS1 RASA3 RASA4B RASSF8 RBFOX2 RBMX RBMXL1 RBP1 RBPMS RFLNB RFTN2 RGR RGS6 RHEB RHOC RIC8B RIT1 RNASET2 RNF41 ROR1 RPF2 RPL21 RPL23A RPL26 RPL29 RPL36 RPL36AL RPLP2 RPP25 RPS15 RPS19 RPS21 RPS27A RPS28 RRAD RRBP1 RRM2B RTN1 RUFY3 S100A1 S100A13 SAFB SAFB2 SAMD8 SAMD9L SARDH SARNP SCGN SCIN SCRN3 SDF4 SELENOI SELENOK SEPSECS SEPTIN11 SEPTIN6 SERBP1 SERPINA10 SERPINA7 SERPINC1 SERPINE2 SERPINF1 SERPING1 SET SF1 SF3A1 SF3B4 SFRP5 SGSH SH3BGR SH3BGRL SH3KBP1 SIAE SIX3 SLC16A7 SLC1A2 SLC1A3 SLC1A4 SLC25A18 SLC25A25 SLC2A12 SLC30A5 SLC35F1 SLC38A2 SLC44A1 SLC44A2 SLC7A6 SLC7A8 SLTM SMIM12 SMNDC1 SMPDL3A SNRNP70 SNRPA SNRPB2 SNX7 SOD1 SOD2 SORBS1 SORBS2 SPAG7 SPHK2 SPTAN1 SRFBP1 SRP14 SRRM1 SRSF1 SRSF2 SRSF6 SRSF9 STAG1 STIM1 STMN1 STOM STX3 STX7 SUB1 SUMF2 SUMO1 SUMO2 SUSD2 SYNJ1 SYNPR SYT10 TAF15 TALDO1 TARS3 TBC1D15 TBC1D8B TBCA TCEA1 TCEAL5 TCERG1 TCOF1 TCTN1 TGM2 TGOLN2 THNSL2 THUMPD1 THY1 TIAL1 TIMM13 TIMM8A TIMM8B TIMP3 TJP1 TMEM163 TMEM231 TMEM65 TMOD3 TMSB10 TMSB4X TMT1A TMT1B TNC TNIK TOMM40L TP53I3 TPD52 TPI1 TPM1 TPM2 TPM3 TPM4 TPPP3 TPR TRIM9 TRIR TRPC4 TUBA1C TUBA4A TUBAL3 TUBB TUBB2A TUBB2B TWSG1 TXN2 TXNDC12 TXNDC5 TXNL4A TYRO3 TYRP1 UBE2I UBE2J1 UBL4A UQCC6 USF1 UTP14A UVSSA VAMP5 VAPA VAPB VASN VAV2 VCAM1 VCL VDAC1 VDAC2 VDAC3 VIM VTN WASHC2C WBP11 WDR54 WIPF2 WIPI2 XPOT YAP1 YBX1 ZC2HC1A ZDHHC17 ZFP37 ZMAT2 ZNF629 ZNF709 ZNHIT2 ZRANB2
